Paper: PMC9061997
Source: Rummagene, which extracts columns of genes from supplementary tables. Genes are given as human symbols even where the study used another organism, and not in the table's order.

Column: Table1.XLSX-Table_S1-gene
Caption: Click here for additional data file
Genes (31): ADORA2A BTLA CD160 CD27 CD274 CD276 CD28 CD40 CD40LG CD70 CD80 CD86 CTLA4 HAVCR2 ICOS ICOSLG KIR3DL1 LAG3 LGALS9 PDCD1 PDCD1LG2 TNFRSF14 TNFRSF18 TNFRSF4 TNFRSF9 TNFSF14 TNFSF18 TNFSF4 TNFSF9 VSIR VTCN1

Column: Table1.XLSX-Table_S2-A
Caption: Click here for additional data file
Genes (11): CD160 CD27 CD274 CD28 CD70 CD80 CTLA4 TNFRSF14 TNFRSF18 TNFSF14 TNFSF18

Column: Table1.XLSX-Table_S2-B
Caption: Click here for additional data file
Genes (12): CD40 CD86 CTLA4 ICOS LAG3 PDCD1LG2 TNFRSF18 TNFRSF4 TNFSF14 TNFSF18 TNFSF4 TNFSF9

Column: Table1.XLSX-Table_S4-id
Caption: Click here for additional data file
Genes (29): BTLA CD160 CD27 CD274 CD276 CD28 CD40 CD40LG CD70 CD80 CD86 CTLA4 HAVCR2 ICOS ICOSLG KIR3DL1 LAG3 LGALS9 PDCD1 PDCD1LG2 TNFRSF14 TNFRSF18 TNFRSF4 TNFRSF9 TNFSF14 TNFSF18 TNFSF4 TNFSF9 VTCN1
